Paper: PMC12312504
Gene lists read by software from the paper's tables and supplementary files (Rummagene). Names were converted to human gene symbols, whatever the organism studied; row order is not kept.

Column: jamaoncol-e241779-s004.pdf-0-Patient
Genes (9): ARHGEF7, CENPK, DDX17, ID1, IL2RG, POLD3, ST13, TP53, ZNF398
